Paper: PMC5130177 (part 1 of 3)
Source: Rummagene, which extracts columns of genes from supplementary tables. Genes are given as human symbols even where the study used another organism, and not in the table's order.

Column: pgen.1006449.s008.xlsx-AMPK_Ind-S1_Table_RNA-seq_analysis_All_AMPK_Independent
Caption: p-value cutoff after correction for multiple testing of less than or equal to 0.05 (**S1 Table**)  RNA-seq differential expression testing and gene clustering results.(XLSX)  Click here for additional data file
Genes (608): A1CF A2M ABCB10 ABCF2 ABCG5 ABLIM1 ACADM ACTA2 ACTRT3 ADAMTS10 ADGRA3 ADH1C AGFG2 AGGF1 AGO1 AGO4 AGT AGTRAP AJUBA AKR1B10 AKR1C2 AKR1C3 ALB ALDH18A1 ALDH1A1 ALDH3A2 AMOTL1 ANG ANGPTL1 ANGPTL3 ANGPTL8 ANKRD27 AOX1 AP1G1 APOA2 APOA5 APOBEC3B APOBEC3F APOH AQP3 AREL1 ARF6 ARHGEF11 ARHGEF37 ARHGEF5 ARID5A ARIH2 ARL8A ARRDC2 ARVCF ASF1A ASNS ASPH ASXL1 ATP13A3 ATP2A2 ATP6V0A1 ATP6V1G1 ATP7B ATP9A AZGP1 BAG2 BBC3 BCHE BCL2A1 BCL2L2 BCOR BHMT2 BLNK BLTP2 BMAL1 BNIP1 BTG1 C11orf96 C1R C2CD2 C4BPA C6orf141 C6orf62 C8A C8B C9 CAMKK2 CASD1 CBLC CBX5 CCDC17 CCDC198 CCL2 CCL20 CCNL1 CCT4 CD109 CD63 CDC6 CDH1 CDK10 CEBPB CFI CGNL1 CHD4 CHDH CHMP4B CHST7 CHST9 CHTOP CIAPIN1 CIART CLCF1 CLCN3 CLCN6 CLEC2B CMIP CMTM4 COG8 COPA CP CPN1 CPSF6 CREG1 CRP CRY1 CRY2 CSF3 CSTF2T CUL3 CUL5 CXCL2 CYB561D1 CYB5D1 CYP2E1 CYP2J2 CYP3A5 CYP4F22 CYP7A1 CYREN DCP2 DCUN1D3 DDB1 DDIT3 DDX39B DDX47 DENND11 DGCR8 DHCR7 DHRS9 DIDO1 DNAJA1 DNAJC12 DSN1 DUSP5 DUSP8 EDEM1 EEIG1 EEPD1 EFNA1 EIF1 EIF4EBP2 EIF5 ELF3 ELOVL2 ELP1 ENSA EPS15L1 ERICH1 ESYT1 ETS2 EXO5 EXTL3 EZH1 F13B F2 F2RL2 FAM114A1 FAM131A FAM168B FAM171A1 FAM20B FAM217B FAN1 FARSB FASTKD1 FBXO27 FBXO6 FECH FGA FGB FGF21 FGG FGL1 FST FSTL3 FYRD1 FZD4 G0S2 GABARAPL2 GADD45B GALNT10 GART GATM GCC1 GDF15 GEMIN4 GEMIN5 GFPT1 GFRA1 GLB1 GLMN GMCL1 GOLGA1 GOLGA8B GOLIM4 GOLT1A GPRASP3 GRHL1 GTPBP2 GZF1 H1-0 H1-10 H1-2 H1-4 H2BC11 H2BC12 H2BC5 H4C3 HACL1 HAO2 HBS1L HEATR5A HIF1AN HLA-B HLA-E HLF HMGA1 HMGB2 HNRNPD HNRNPDL HNRNPL HP HPX HSPA4L HSPA5 HSPA8 HSPH1 HYI HYLS1 ICE2 ID2 IFFO2 IGF2 IGIP IL15RA IL18 IL1RN INO80C INPP4A INPP5A IPO5 IPPK IRGQ ISCU ISG20L2 ITGB6 JRK JUND KANSL2 KAT14 KBTBD6 KCTD2 KCTD20 KHDC4 KHNYN KLF13 KLHDC10 KPNB1 KRCC1 LARS1 LBP LEAP2 LGALS3 LGR4 LIG4 LIMD1 LPCAT1 LRG1 LRP8 LRRC31 LYSET MACO1 MAFK MAP10 MAP3K9 MAPKAP1 MAPRE3 MAT2A MBD4 MBTPS1 MEAK7 MED15 MED30 MEF2D MEPCE METTL13 METTL2B METTL4 MFN2 MGAT2 MICA MICAL2 MID1IP1 MIEF1 MIEF2 MLEC MMD MON1B MPPED1 MPRIP MPV17L MRM2 MRPL33 MRRF MRTFA MT1A MT1E MT1F MT1G MT1M MT1X MT2A MTF2 MTSS1 MTTP MYD88 MYL12B MYOF NBPF3 NCAPD2 NCF2 NCOA5 NDST1 NDUFV2 NEU3 NEURL3 NF2 NFIC NIPA2 NKAPD1 NNMT NQO1 NR0B2 NR1D1 NSMAF NTN4 NUDT3 NUP188 NUP42 ODC1 OGT ORM1 ORM2 P2RX4 PAPSS2 PARP6 PCBP1 PCDH9 PCF11 PCK1 PCSK9 PDCD2 PDE7B PDGFA PER1 PFDN2 PFDN4 PHF20L1 PHLPP2 PHTF1 PI4KB PID1 PIGH PIK3IP1 PIM3 PIP5K1A PISD PKD2 PLEKHH3 PLEKHN1 PLG POFUT1 POLH POLR1A POLR1B POP1 PPARD PPDPF PPIP5K2 PREPL PRKAR2A PROSER2 PROX1 PRSS23 PSAT1 PSPH PTGR1 PTPN4 PTS PUS3 PWWP2B PYGO2 RAB9A RASD1 RASGRP3 RBFOX2 RBM39 RBMX RBSN RC3H1 RCC2 RFC5 RFWD3 RFX1 RGCC RGS9 RHOF RIMS3 RNF145 RNF41 RORC RPL22L1 RPL26 RPS3A RPUSD2 RRP1B RTL10 RUSC2 RYK S100A14 SAA1 SAA2 SAT1 SBNO1 SDS SEC24C SEL1L SERPINA1 SERPINA10 SERPINC1 SERPINI1 SESN3 SFRP4 SGPL1 SHFL SLC18B1 SLC22A5 SLC22A7 SLC25A29 SLC25A32 SLC30A5 SLC35B4 SLC38A1 SLC38A2 SLC39A8 SLC43A3 SLC44A3 SLC67A2 SLC71A2 SLC7A11 SLC9D1 SLCO1B1 SLF2 SLPI SMIM26 SNRPD1 SNX33 SPINK1 SPPL2A SPRED1 SPSB1 SRF SRPRB SRRM2 SRSF4 SRSF5 ST3GAL4 STAG1 STARD7 STARD8 STC2 STIP1 STK24 STRAP STXBP6 SULT2A1 SUMO2 SYNJ2 TBC1D14 TBC1D16 TBC1D2 TBC1D2B TBCA TBL1X TCEAL9 TCFL5 TEP1 TES TEX261 TF TFIP11 TFRC TGM2 THOC5 TLE1 TM9SF2 TMEM107 TMEM120B TMEM123 TMEM165 TMEM170B TMEM171 TMEM184C TMPRSS2 TMTC4 TNFRSF10B TNFRSF10D TNFRSF12A TNPO1 TOB2 TPST1 TRAF3 TRAF3IP2 TRIM2 TRIM25 TRIM27 TRIM37 TRIM38 TRMT13 TRMT61B TSHZ1 TSNARE1 TSPAN13 TSPYL4 TTC19 TTPA TTR TUBD1 TWNK TXLNA TXNL4B U2AF1 UBFD1 UBN1 UCK2 UFD1 UGT2B4 UGT2B7 UNC119B UNC13B UNC50 UPP1 URB1 USP22 USP40 USP45 VANGL1 VCAN VEGFA VLDLR VPS13D VSIG10 WARS1 WBP2 WDR37 WIPI1 WSB2 WWC1 XPO5 YKT6 ZBED11 ZBTB4 ZC3HAV1 ZFP30 ZKSCAN5 ZMYM2 ZMYND11 ZNF234 ZNF250 ZNF260 ZNF302 ZNF304 ZNF37A ZNF41 ZNF45 ZNF468 ZNF470 ZNF513 ZNF544 ZNF566 ZNF584 ZNF587B ZNF594 ZNF605 ZNF706 ZNF740 ZNF773 ZNF780A ZRANB2 ZSCAN29 ZSCAN32

Column: pgen.1006449.s008.xlsx-AMPK_Ind-Unnamed_1
Genes (624): A1CF A2M ABCB10 ABCF2 ABCG5 ABLIM1 ACADM ACTA2 ACTRT3 ADAMTS10 ADGRA3 ADH1C AGFG2 AGGF1 AGO1 AGO4 AGT AGTRAP AJUBA AKR1B10 AKR1C2 AKR1C3 ALB ALDH18A1 ALDH1A1 ALDH3A2 AMOTL1 ANG ANGPTL1 ANGPTL3 ANGPTL8 ANKRD27 AOX1 AP1G1 APOA2 APOA5 APOBEC3B APOBEC3F APOH AQP3 AREL1 ARF6 ARHGEF11 ARHGEF37 ARHGEF5 ARID5A ARIH2 ARL8A ARRDC2 ARVCF ASF1A ASNS ASPH ASXL1 ATP13A3 ATP2A2 ATP6V0A1 ATP6V1G1 ATP7B ATP9A AZGP1 BAG2 BBC3 BCHE BCL2A1 BCL2L2 BCOR BHMT2 BLNK BLTP2 BMAL1 BNIP1 BTG1 C11orf96 C1R C2CD2 C4BPA C6orf141 C6orf62 C8A C8B C9 CAMKK2 CASD1 CBLC CBX5 CCDC17 CCDC198 CCL2 CCL20 CCNL1 CCT4 CD109 CD63 CDC6 CDH1 CDK10 CEBPB CFI CGNL1 CHD4 CHDH CHMP4B CHST7 CHST9 CHTOP CIAPIN1 CIART CLCF1 CLCN3 CLCN6 CLEC2B CMIP CMTM4 COG8 COPA CP CPN1 CPSF6 CREG1 CRP CRY1 CRY2 CSF3 CSTF2T CUL3 CUL5 CXCL2 CYB561D1 CYB5D1 CYP2E1 CYP2J2 CYP3A5 CYP4F22 CYP7A1 CYREN DCP2 DCUN1D3 DDB1 DDIT3 DDX39B DDX47 DENND11 DGCR8 DHCR7 DHRS9 DIDO1 DNAJA1 DNAJC12 DSN1 DUSP5 DUSP8 EDEM1 EEIG1 EEPD1 EFNA1 EIF1 EIF4EBP2 EIF5 ELF3 ELOVL2 ELP1 ENSA EPPK1 EPS15L1 ERICH1 ESYT1 ETS2 EXO5 EXTL3 EZH1 F13B F2 F2RL2 FAM114A1 FAM131A FAM168B FAM171A1 FAM20B FAM217B FAN1 FARSB FASTKD1 FBXO27 FBXO6 FECH FGA FGB FGF21 FGG FGL1 FST FSTL3 FYRD1 FZD4 G0S2 GABARAPL2 GADD45B GALNT10 GART GATM GCC1 GDF15 GEMIN4 GEMIN5 GFPT1 GFRA1 GLB1 GLMN GMCL1 GOLGA1 GOLGA8B GOLIM4 GOLT1A GPRASP3 GRHL1 GTPBP2 GZF1 H1-0 H1-10 H1-2 H1-4 H2AC12 H2AC8 H2BC11 H2BC12 H2BC5 H4C3 H4C4 HACL1 HAO2 HBS1L HEATR5A HIF1AN HLA-B HLA-E HLF HMGA1 HMGB2 HNRNPD HNRNPDL HNRNPL HP HPX HSPA4L HSPA5 HSPA8 HSPH1 HYI HYLS1 ICE2 ID2 IFFO2 IGF2 IGIP IL15RA IL18 IL1RN INO80C INPP4A INPP5A IPO5 IPPK IRGQ ISCU ISG20L2 ITGB6 JRK JUND KANSL2 KBTBD6 KCTD2 KCTD20 KHDC4 KHNYN KLF13 KLHDC10 KPNB1 KRCC1 LARS1 LBP LEAP2 LGALS3 LGR4 LIG4 LIMD1 LPCAT1 LRG1 LRP8 LRRC31 LYSET MACO1 MAFK MAP10 MAP3K9 MAPKAP1 MAPRE3 MAT2A MBD4 MBTPS1 MEAK7 MED15 MED30 MEF2D MEPCE METTL13 METTL2B METTL4 MFN2 MGAT2 MICA MICAL2 MID1IP1 MIEF1 MIEF2 MLEC MMD MON1B MPPED1 MPRIP MPV17L MRM2 MRPL33 MRRF MRTFA MT-ATP6 MT-ATP8 MT-CO1 MT-CO3 MT-CYB MT-ND1 MT-ND2 MT-ND4 MT-ND4L MT-ND5 MT1A MT1E MT1F MT1G MT1M MT1X MT2A MTF2 MTSS1 MTTP MYD88 MYL12B MYOF NBPF3 NCAPD2 NCF2 NCOA5 NDST1 NDUFV2 NEU3 NEURL3 NF2 NFIC NIPA2 NKAPD1 NNMT NQO1 NR0B2 NR1D1 NSMAF NTN4 NUDT3 NUP188 NUP42 ODC1 OGT ORM1 ORM2 P2RX4 PAPSS2 PARP6 PCBP1 PCDH9 PCF11 PCK1 PCSK9 PDCD2 PDE7B PDGFA PER1 PFDN2 PFDN4 PHF20L1 PHLPP2 PHTF1 PI4KB PID1 PIGH PIGW PIK3IP1 PIM3 PIP4K2B PIP5K1A PISD PKD2 PLEKHH3 PLEKHN1 PLG POFUT1 POLH POLR1A POLR1B POP1 PPARD PPDPF PPIP5K2 PPP4R3B PREPL PRKAR2A PROSER2 PROX1 PRSS23 PSAT1 PSPH PTGR1 PTPN4 PTS PUS3 PWWP2B PYGO2 RAB9A RASD1 RASGRP3 RBFOX2 RBM39 RBMX RBSN RC3H1 RCC2 RFC5 RFWD3 RFX1 RGCC RGS9 RHOF RIMS3 RNF145 RNF41 RORC RPL22L1 RPL26 RPS3A RPUSD2 RRP1B RTL10 RUSC2 RYK S100A14 SAA1 SAA2 SAT1 SBNO1 SDS SEC24C SEL1L SERPINA1 SERPINA10 SERPINC1 SERPINI1 SESN3 SFRP4 SGPL1 SHFL SLC18B1 SLC22A5 SLC22A7 SLC25A29 SLC25A32 SLC30A5 SLC35B4 SLC38A1 SLC38A2 SLC39A8 SLC43A3 SLC44A3 SLC67A2 SLC71A2 SLC7A11 SLC9D1 SLCO1B1 SLF2 SLPI SMIM26 SNRPD1 SNX33 SPINK1 SPPL2A SPRED1 SPSB1 SRF SRPRB SRRM2 SRSF4 SRSF5 ST3GAL4 STAG1 STARD7 STARD8 STC2 STIP1 STK24 STRAP STXBP6 SULT2A1 SUMO2 SYNJ2 TBC1D14 TBC1D16 TBC1D2 TBC1D2B TBCA TBL1X TCEAL9 TCFL5 TEP1 TES TEX261 TF TFIP11 TFRC TGM2 THOC5 TLE1 TM9SF2 TMEM107 TMEM120B TMEM123 TMEM165 TMEM170B TMEM171 TMEM184C TMPRSS2 TMTC4 TNFRSF10B TNFRSF10D TNFRSF12A TNPO1 TOB2 TPST1 TRAF3 TRAF3IP2 TRIM2 TRIM25 TRIM27 TRIM37 TRIM38 TRMT13 TRMT61B TSHZ1 TSNARE1 TSPAN13 TSPYL4 TTC19 TTPA TTR TUBD1 TXLNA TXNL4B U2AF1 UBFD1 UBN1 UCK2 UFD1 UGT2B4 UGT2B7 UNC119B UNC13B UNC50 UPP1 URB1 USP22 USP40 USP45 VANGL1 VCAN VEGFA VLDLR VPS13D VSIG10 WARS1 WBP2 WDR37 WIPI1 WSB2 WWC1 XPO5 YKT6 ZBED11 ZBTB4 ZC3HAV1 ZFP30 ZKSCAN5 ZMYM2 ZMYND11 ZNF229 ZNF234 ZNF250 ZNF260 ZNF302 ZNF304 ZNF37A ZNF41 ZNF45 ZNF468 ZNF470 ZNF513 ZNF544 ZNF566 ZNF584 ZNF587B ZNF594 ZNF605 ZNF706 ZNF740 ZNF773 ZNF780A ZRANB2 ZSCAN29 ZSCAN32

Column: pgen.1006449.s008.xlsx-AMPK_Dep-S1_Table_RNA-seq_analysis_All_AMPK_Dependent
Genes (1127): AAK1 ABCC3 ABCC6 ABHD5 ACACB ACBD3 ACBD6 ACOT13 ACP6 ACSL4 ACSM2A ACVR1 ADCY6 ADH1A ADH6 ADM AEBP2 AEN AFDN AFF1 AFF4 AFG2A AGFG1 AGO2 AGPAT3 AHNAK AHR AK2 AKAP10 AKAP12 AKAP13 AKAP7 AKIRIN2 AKR1C4 AKR7L ALDH1B1 ALDH1L1 ALG12 ALPK2 AMFR AMMECR1L AMOTL2 ANGPTL7 ANKLE2 ANKRD1 ANKRD40 ANKRD49 ANKS4B ANO10 AOPEP APOB APOL6 ARAP1 ARFGAP3 ARHGAP17 ARHGAP20 ARHGAP24 ARHGAP29 ARHGAP42 ARHGAP5 ARHGEF40 ARID4A ARID5B ARK2N ARL15 ARL4C ARL4D ARL5B ARL8B ARPP19 ARRDC3 ARRDC4 ARSJ ART4 ASB13 ATF1 ATF3 ATF4 ATF7IP ATG14 ATG16L1 ATG9A ATL2 ATP6V1E1 ATP8B1 ATXN1 ATXN7 ATXN7L3 B3GNT2 B4GALT5 BACH1 BACH2 BAHD1 BAMBI BAP1 BBS12 BCAR3 BCL10 BCL2L11 BCL6 BCLAF1 BFAR BHLHE40 BHMT BIRC2 BIRC3 BMAL2 BMERB1 BOD1 BOD1L1 BRD2 BRF2 BRIX1 BRMS1 BSDC1 BTBD10 BTG2 BTG3 BUD13 BUD23 C14orf132 C17orf107 C19orf12 C2CD2L C2orf72 C3orf38 C3orf52 C5orf15 C5orf24 C9orf72 CA2 CAD CADM1 CAV1 CAV2 CBLB CBR3 CBS CBX6 CCDC137 CCDC142 CCDC32 CCDC59 CCDC6 CCDC68 CCL28 CCN1 CCN2 CCNG1 CCNT2 CCSAP CCSER2 CD274 CD2AP CD2BP2 CD44 CD55 CD99L2 CDC42EP3 CDC42EP4 CDC50A CDC5L CDK7 CDKN1A CDKN2AIP CDKN2B CDR2 CEBPG CEP85L CERK CERS6 CFAP97 CFL2 CFLAR CHAC1 CHD2 CHD9 CHIC2 CHMP1B CHMP4C CHMP5 CHPF2 CIPC CITED2 CLDN1 CLDN12 CLDN4 CLDND1 CLIC4 CLK1 CLK4 CLN8 CMTR1 CNKSR3 COA7 COBLL1 COMMD10 COQ10B CORO1C CPD CPEB2 CPEB4 CPPED1 CRCP CREB1 CREB5 CREBBP CREBRF CREBZF CRYM CSKMT CSRNP1 CSRNP2 CSRP1 CTDSPL2 CTNND1 CTSS CTXND1 CUL4B CUX1 CWC22 CXADR CXCL3 CXCL8 CXXC5 DAAM1 DAXX DCAF11 DCBLD1 DDX10 DDX17 DDX21 DDX59 DENND5B DEPP1 DESI1 DGKH DIAPH2 DIPK2A DIXDC1 DLAT DLC1 DMRTA1 DMXL1 DNAJB5 DNAJB9 DNAJC5 DOCK7 DOK1 DPH2 DSC2 DSG2 DSP DST DTX4 DUSP1 DUSP10 DUSP16 DYNLL1 DYRK1A EAF1 EBNA1BP2 EDN1 EEA1 EEF2K EFL1 EHBP1 EHBP1L1 EIF2AK3 EIF4A2 EIF4G3 ELF1 ELF2 ELL2 ELOVL5 ELP5 EMP1 ENAH ENC1 EOLA1 EOLA2 EPB41L5 EPC1 EPC2 EPDR1 EPHB4 EPM2AIP1 EPS8 ERBB3 ERBIN ERRFI1 ESCO1 ESF1 ETS1 ETV6 EXOC4 EXOC8 EXPH5 EXT1 F11R F2RL1 F3 F9 FABP1 FADD FAF1 FAM107B FAM110B FAM13A FAM13B FAM219A FAM47E FAM76A FAS FASTKD2 FAT4 FBXL3 FBXL5 FBXO32 FBXO7 FBXO9 FEM1B FEM1C FEN1 FERMT2 FGD4 FGD6 FGFR3 FHIP1A FHIP2A FHL2 FILIP1L FKBP15 FKBP4 FLCN FLRT3 FNBP1 FNBP4 FNDC3B FNIP1 FNIP2 FOXJ3 FOXK1 FOXN2 FOXN3 FOXO1 FOXO3 FOXP1 FRMD4B FRMD6 FRS2 FUT1 G2E3 GAB1 GAB2 GABARAPL1 GABPB1 GADD45A GARRE1 GATA6 GBP1 GBP2 GBP4 GCH1 GCNT2 GCNT3 GEM GLRX GLUL GLYATL1 GNA13 GNAI1 GNAI3 GNAQ GNE GNG12 GNPDA1 GOLGA3 GOLGA7 GPAT4 GPATCH11 GPATCH2 GPATCH2L GPBP1 GPCPD1 GPD1L GPR157 GPT2 GPX2 GSR GSTA1 GSTA2 GTF2F2 H1-1 H1-5 H2AC6 H2BC21 H2BC4 H3-3B H6PD HBEGF HBP1 HCFC2 HDDC2 HEATR5B HEG1 HES1 HEXB HEXIM1 HIF1A HIVEP1 HIVEP2 HJV HLX HMGCR HMGCS1 HMGN5 HMGXB4 HMOX1 HNF4G HNRNPA3 HNRNPC HNRNPF HOOK3 HPS3 HSD11B1 HSD17B1 HSD17B13 HSDL1 HSPA1A HSPA1B HYOU1 ICAM1 IDI1 IFIH1 IFIT2 IFIT3 IFIT5 IGFBP1 IL12A IL17RA IL23A INHBA INO80D INPP1 INPP5K INSIG1 INSIG2 IPMK IPO7 IRAK2 IRF2BP2 IRF2BPL IRF6 IRS1 IRS2 ITGA2 ITGA7 ITGB5 ITPKC ITPRID2 JADE1 JAG1 JAGN1 JDP2 JMJD1C JUN KANSL1 KAT6B KBTBD2 KCNJ8 KCNK1 KCTD11 KDM3A KDM6A KDM7A KHDRBS3 KLF10 KLF11 KLF12 KLF4 KLF6 KLF7 KLHDC3 KLHL21 KLHL24 KLHL9 KMT2C KRT80 L3MBTL2 L3MBTL4 LAMP2 LASP1 LATS1 LATS2 LCP1 LDLR LEMD3 LEPR LGALSL LHFPL2 LIMA1 LIN52 LIPC LIPG LITAF LMBRD1 LMO4 LNX2 LONP2 LONRF3 LPCAT3 LPIN1 LPIN2 LPP LRATD2 LRBA LRCH1 LRIG2 LRIG3 LRR1 LRRC58 LRRFIP2 LUC7L3 LURAP1L LUZP1 LYN LYST MACF1 MAD2L1BP MAFB MAFF MAFG MAGI1 MAGI3 MANF MAP3K1 MAP3K13 MAP3K2 MAP3K20 MAP3K8 MAP4K3 MAP7 MAPK6 MAPK8 MAPRE1 MARCHF5 MARF1 MARS1 MARVELD2 MAST4 MBD1 MBNL1 MBP MBTPS2 MCC MCL1 MCM3 MCM7 MCPH1 MCRS1 MDM2 MDM4 MEAF6 MED21 MED24 MED28 MED9 MEF2A MET METTL3 MEX3A MGA MICAL3 MID2 MIDEAS MIER1 MIER3 MITF MKKS MKLN1 MLF2 MLLT10 MMAA MOB3B MOGS MON1A MORC3 MPZ MPZL3 MRPL44 MRPL53 MRPS30 MSANTD3 MSL2 MSMO1 MTA2 MTERF2 MTFR1L MTM1 MTURN MTUS1 MTX3 MUS81 MXD1 MYC MYNN MYO5B MYO6 N4BP1 NAMPT NAT8 NAV2 NCBP3 NCEH1 NCK1 NCOA2 NCOA7 NDRG1 NEDD4L NEDD9 NEIL2 NET1 NFE2L2 NFIB NFIL3 NFKBIA NFKBIZ NFYA NIPBL NIPSNAP1 NKTR NOAZFP NOCT NOL6 NOP2 NOP56 NOS1AP NPC1 NPPB NQO2 NR1D2 NR3C1 NR3C2 NR5A2 NRDE2 NRG1 NRIP1 NSUN3 NUAK2 NUFIP2 OAZ2 OBI1 OCLN OGFRL1 ONECUT2 ORC5 OSER1 OSMR OTULIN OXLD1 PACSIN2 PAK2 PANX1 PARD6B PARP14 PATJ PAWR PBRM1 PCNX3 PCSK7 PDE4B PDE4D PDIA4 PDK4 PDLIM5 PDZD8 PEAK1 PELO PER3 PERP PEX13 PFKFB2 PFKFB3 PGM2 PGPEP1 PHC2 PHC3 PHF23 PHF3 PHLPP1 PIAS1 PIGA PIGC PIM1 PIP4K2A PKD1 PLD6 PLEKHA5 PLEKHB2 PLEKHF2 PLEKHM1 PLEKHO1 PLIN4 PLK2 PLPP3 PLS1 PLXNA1 PNPLA8 PNRC1 POGZ POLR3D POU2F1 PPARGC1A PPM1A PPP1CB PPP1R10 PPP1R12A PPP1R15A PPP1R3B PPP2R2A PPP2R3A PPP3CC PPP4R2 PPRC1 PRDM2 PREB PRICKLE2 PRKAA1 PRKCE PRMT2 PRMT6 PRPF38B PRR15 PRRC2C PRRG1 PSD3 PSG4 PSMD7 PTBP3 PTGER4 PTP4A1 PTPN2 PTPRK PUS10 PVR PWP2 PYGB QKI RAB11FIP1 RAB14 RAB17 RAB18 RAB20 RAB21 RAB2B RAB30 RAB33B RAB3IP RAB5A RAB8B RABGAP1L RAD21 RAD23B RAP2B RAPGEF5 RASAL2 RASGEF1B RASSF3 RASSF8 RBBP9 RBM14 RBM15 RBM24 RBM27 RBM33 RBM47 RBM48 RCL1 RDX RESF1 RETREG1 RFTN1 RGP1 RHOB RHOBTB2 RHOT1 RHOU RHPN2 RICTOR RIMOC1 RIOK1 RIOK3 RIPK2 RLF RLIM RND1 RND3 RNF11 RNF146 RNF149 RNF169 RNF180 RNF19A RNF19B RNF34 RNGTT RORA RPL21 RPL41 RPRD1B RRAD RRAGC RSAD2 RSBN1 RSF1 RSRC2 RTKN RUNDC1 RYBP S100PBP SACK1G SAMD4A SAMTOR SC5D SCAF8 SCAPER SCYL2 SDC4 SDCBP SDE2 SEC24B SEC62 SEMA7A SERPINA5 SERPINE1 SERPINH1 SERTAD2 SESN2 SESTD1 SETD2 SF3B1 SFXN4 SGK1 SGMS1 SGMS2 SGPP1 SH2B1 SH3BP2 SH3BP4 SH3BP5L SH3D19 SH3RF1 SH3RF2 SHOC2 SHROOM3 SIAH1 SIK2 SIK3 SINHCAF SIRT1 SKIDA1 SKIL SLAIN2 SLC15A4 SLC17A3 SLC19A2 SLC19A3 SLC20A1 SLC22A10 SLC25A25 SLC25A30 SLC2A1 SLC39A7 SLC46A1 SLC60A2 SLC6A9 SLC9B2 SMAD2 SMAD5 SMAD7 SMC4 SMG5 SMO SMURF1 SNAI2 SNAPC1 SNIP1 SNRK SNW1 SNX10 SNX17 SNX9 SOCS2 SOCS3 SOCS6 SON SOWAHC SOX12 SOX13 SOX4 SOX5 SP1 SP4 SPEN SPIRE1 SPOPL SPSB2 SPTSSA SPTY2D1 SRC SRFBP1 SRGAP1 SRPK2 SRPRA SRRM1 SRSF11 SSU72 STAM STARD13 STARD4 STAT4 STAU2 STBD1 STK17A STK17B STK3 STK38L STRADB STRN3 STX12 STX3 SUCO SUPV3L1 SUSD1 SUSD6 SWAP70 SYBU SYF2 TAB2 TACC2 TADA1 TAF13 TAF1A TAF1D TAF7 TAF8 TANK TAOK2 TARDBP TBC1D13 TBC1D15 TBC1D22B TBL2 TBX3 TCF12 TCF7L2 TCIM TDG TEC TENT4B TENT5A TERF2IP TGFA TGFB2 TGFB3 TGIF1 THAP1 THAP9 THBS1 THG1L TIAL1 TIMMDC1 TIMP2 TINF2 TIPARP TJP1 TM4SF1 TM4SF4 TMED4 TMED8 TMEM131L TMEM167B TMEM170A TMEM192 TMEM33 TMEM38B TMEM39A TMEM41A TMEM43 TMEM87A TMEM94 TMOD3 TMTC2 TNFAIP3 TNFAIP8 TNFRSF11B TNIK TNPO2 TNS1 TOMM40L TOPORS TP53BP2 TP53INP1 TP63 TPCN1 TPM4 TPMT TRA2A TRA2B TRAF6 TRAK1 TRIB1 TRIB3 TRIM13 TRIM23 TRIM24 TRIM41 TRMT5 TRMU TRPS1 TSC22D1 TSC22D2 TSLP TSPAN17 TSPYL2 TTI1 TTI2 TUBA1B TUBA4B TUFT1 TUSC2 TUT4 TUT7 UBAP1 UBE2D1 UBE2H UBE2W UBL4A UBQLN1 UBXN4 UGCG UGT2B15 USP14 USP19 USP31 USP53 UTP25 UVRAG VAMP3 VARS2 VCPIP1 VPS13A VPS13B VPS13C VPS37A VPS37C WASL WBP11 WDFY1 WDR5 WDR89 WEE1 WTAP XPO1 XRRA1 YARS2 YEATS4 YOD1 YPEL5 YRDC YTHDC1 YTHDF3 ZBED5 ZBTB1 ZBTB10 ZBTB18 ZBTB20 ZBTB21 ZBTB38 ZBTB41 ZBTB43 ZC3H6 ZCCHC8 ZEB1 ZFAND3 ZFAND5 ZFP36 ZFP36L1 ZFTA ZFX ZFY ZHX2 ZMYM5 ZNF100 ZNF143 ZNF165 ZNF217 ZNF266 ZNF267 ZNF281 ZNF292 ZNF3 ZNF354B ZNF367 ZNF407 ZNF507 ZNF586 ZNF624 ZNF627 ZNF629 ZNF644 ZNF654 ZNF678 ZNF680 ZNF700 ZNF791 ZNF800 ZNF805 ZNF844 ZRANB1 ZSCAN31 ZSWIM6 ZW10 ZXDB ZXDC ZYG11B

Column: pgen.1006449.s008.xlsx-AMPK_Dep-Unnamed_1
Genes (1137): AAK1 ABCC3 ABCC6 ABHD5 ACACB ACBD3 ACOT13 ACP6 ACSL4 ACSM2A ACVR1 ADCY6 ADH1A ADH6 ADM AEBP2 AEN AFDN AFF1 AFF4 AFG2A AGFG1 AGO2 AGPAT3 AHNAK AHR AK2 AKAP10 AKAP12 AKAP13 AKAP7 AKIRIN2 AKR1C4 AKR7L ALDH1B1 ALDH1L1 ALG12 ALPK2 AMFR AMMECR1L AMOTL2 ANGPTL7 ANKLE2 ANKRD1 ANKRD40 ANKRD49 ANKS4B ANO10 AOPEP APOB APOL6 ARAP1 ARFGAP3 ARHGAP17 ARHGAP20 ARHGAP24 ARHGAP29 ARHGAP42 ARHGAP5 ARHGEF40 ARID4A ARID5B ARK2N ARL15 ARL4C ARL4D ARL5B ARL8B ARPP19 ARRDC3 ARRDC4 ARSJ ART4 ASB13 ATF1 ATF3 ATF4 ATF7IP ATG14 ATG16L1 ATG9A ATL2 ATP6V1E1 ATP8B1 ATXN1 ATXN7 ATXN7L3 B3GNT2 B4GALT5 BACH1 BACH2 BAHD1 BAMBI BAP1 BBS12 BCAR3 BCL10 BCL2L11 BCL6 BCLAF1 BFAR BHLHE40 BHMT BIRC2 BIRC3 BMAL2 BMERB1 BOD1 BOD1L1 BRD2 BRF2 BRIX1 BRMS1 BSDC1 BTBD10 BTG2 BTG3 BUD13 BUD23 C14orf132 C17orf107 C19orf12 C2CD2L C2orf72 C3orf38 C3orf52 C5orf15 C5orf24 C9orf72 CA2 CAD CADM1 CAV1 CAV2 CBLB CBR3 CBS CBX6 CCDC137 CCDC142 CCDC32 CCDC59 CCDC6 CCDC68 CCL28 CCN1 CCN2 CCNG1 CCNT2 CCSAP CCSER2 CD274 CD2AP CD2BP2 CD44 CD55 CD99L2 CDC42EP3 CDC42EP4 CDC50A CDC5L CDK7 CDKN1A CDKN2AIP CDKN2B CDR2 CEBPG CEP85L CERK CERS6 CFAP97 CFL2 CFLAR CHAC1 CHD2 CHD9 CHIC2 CHMP1B CHMP4C CHMP5 CHPF2 CIPC CITED2 CLDN1 CLDN12 CLDN4 CLDND1 CLIC4 CLK1 CLK4 CLN8 CMTR1 CNKSR3 COA7 COBLL1 COMMD10 COQ10B CORO1C CPD CPEB2 CPEB4 CPPED1 CRCP CREB1 CREB5 CREBBP CREBRF CREBZF CRYM CSKMT CSRNP1 CSRNP2 CSRP1 CTDSPL2 CTNND1 CTSS CUL4B CUX1 CWC22 CWC25 CXADR CXCL3 CXCL8 CXXC5 DAAM1 DAXX DCAF11 DCBLD1 DCP1A DDX10 DDX17 DDX21 DDX59 DENND5B DEPP1 DESI1 DGKH DIAPH2 DIPK2A DIXDC1 DLAT DLC1 DMRTA1 DMXL1 DNAJB5 DNAJB9 DNAJC5 DOCK7 DOK1 DPH2 DSC2 DSG2 DSP DST DTX4 DUSP1 DUSP10 DUSP16 DYNLL1 DYRK1A EAF1 EBNA1BP2 EDN1 EEA1 EEF2K EHBP1 EHBP1L1 EIF2AK3 EIF4A2 EIF4G3 ELF1 ELF2 ELL2 ELOVL5 ELP5 EMP1 ENAH ENC1 EOLA1 EOLA2 EPB41L5 EPC1 EPC2 EPDR1 EPHB4 EPM2AIP1 EPOP EPS8 ERBB3 ERBIN ERRFI1 ESCO1 ESF1 ETS1 ETV6 EXOC4 EXOC8 EXPH5 EXT1 F11R F2RL1 F3 F9 FABP1 FADD FAF1 FAM107B FAM110B FAM13A FAM13B FAM219A FAM47E FAM47E-STBD1 FAM76A FAS FASTKD2 FAT4 FBXL3 FBXL5 FBXO32 FBXO7 FBXO9 FEM1B FEM1C FEN1 FERMT2 FGD4 FGD6 FGFR3 FHIP1A FHIP2A FHL2 FILIP1L FKBP15 FKBP4 FLCN FLRT3 FNBP1 FNBP4 FNDC3B FNIP1 FNIP2 FOXJ3 FOXK1 FOXN2 FOXN3 FOXO1 FOXO3 FOXP1 FRMD4B FRMD6 FRS2 FUT1 G2E3 GAB1 GAB2 GABARAPL1 GABPB1 GADD45A GARRE1 GATA6 GBP1 GBP2 GBP4 GCH1 GCNT2 GCNT3 GEM GLRX GLUL GLYATL1 GNA13 GNAI1 GNAI3 GNAQ GNE GNG12 GNPDA1 GOLGA3 GOLGA7 GPAT4 GPATCH11 GPATCH2 GPATCH2L GPBP1 GPCPD1 GPD1L GPR157 GPT2 GPX2 GSR GSTA1 GSTA2 GTF2F2 H1-1 H1-5 H2AC6 H2BC21 H3-3B H3C1 H4C1 H6PD HBEGF HBP1 HCFC2 HDDC2 HEATR5B HEG1 HES1 HEXB HEXIM1 HIF1A HIVEP1 HIVEP2 HJV HLX HMGCR HMGCS1 HMGN5 HMGXB4 HMOX1 HNF4G HNRNPA3 HNRNPC HNRNPF HOOK3 HPS3 HSD11B1 HSD17B1 HSD17B13 HSDL1 HSPA1A HSPA1B HYOU1 ICAM1 IDI1 IFIH1 IFIT2 IFIT3 IFIT5 IGFBP1 IL12A IL17RA IL23A INHBA INO80D INPP1 INPP5K INSIG1 INSIG2 IPMK IPO7 IRAK2 IRF2BP2 IRF2BPL IRF6 IRS1 IRS2 ITGA2 ITGA7 ITGB5 ITPKC ITPRID2 JADE1 JAG1 JAGN1 JDP2 JMJD1C JUN KANSL1 KAT6B KBTBD2 KCNJ8 KCNK1 KCTD11 KDM3A KDM6A KDM7A KHDRBS3 KLF10 KLF11 KLF12 KLF4 KLF6 KLF7 KLHDC3 KLHL21 KLHL24 KLHL9 KMT2C KRT80 L3MBTL2 L3MBTL4 LAMP2 LASP1 LATS1 LATS2 LCOR LCP1 LDLR LEMD3 LEPR LGALSL LHFPL2 LIMA1 LIN52 LIPC LIPG LITAF LMBRD1 LMO4 LNX2 LONP2 LONRF3 LPCAT3 LPIN1 LPIN2 LPP LRATD2 LRBA LRCH1 LRIG2 LRIG3 LRR1 LRRC58 LRRFIP2 LUC7L3 LURAP1L LUZP1 LYN LYST MACF1 MAD2L1BP MAFB MAFF MAFG MAGI1 MAGI3 MANF MAP3K1 MAP3K13 MAP3K2 MAP3K20 MAP3K8 MAP4K3 MAP7 MAPK6 MAPK8 MAPRE1 MARCHF5 MARF1 MARVELD2 MAST4 MBD1 MBNL1 MBP MBTPS2 MCC MCL1 MCM3 MCM7 MCPH1 MCRS1 MDM2 MDM4 MEAF6 MED21 MED24 MED28 MED9 MEF2A MET METTL3 MEX3A MGA MICAL3 MID2 MIDEAS MIER1 MIER3 MITF MKKS MKLN1 MLF2 MLLT10 MMAA MOB3B MOGS MON1A MORC3 MPZ MPZL3 MRPL44 MRPL53 MRPS30 MSANTD3 MSL2 MSMO1 MTA2 MTERF2 MTFR1L MTM1 MTURN MTUS1 MTX3 MUS81 MXD1 MYC MYNN MYO5B MYO6 N4BP1 NAMPT NAT8 NAV2 NCBP3 NCEH1 NCK1 NCOA2 NCOA7 NDRG1 NEDD4L NEDD9 NEIL2 NET1 NFE2L2 NFIB NFIL3 NFKBIA NFKBIZ NFYA NIPBL NIPSNAP1 NKTR NOAZFP NOCT NOL6 NOP2 NOP56 NOS1AP NPC1 NPPB NQO2 NR1D2 NR3C1 NR3C2 NR5A2 NRDE2 NRG1 NRIP1 NSUN3 NUAK2 NUFIP2 OAZ2 OBI1 OCLN OGFRL1 ONECUT2 ORC5 OSER1 OSMR OTUD7B OTULIN OXLD1 PACSIN2 PAK2 PALM2AKAP2 PANX1 PARD6B PARP14 PATJ PAWR PBRM1 PCNX3 PCSK7 PDE4B PDE4D PDIA4 PDK4 PDLIM5 PDZD8 PEAK1 PELO PER3 PERP PEX13 PFKFB2 PFKFB3 PGM2 PGPEP1 PHC2 PHC3 PHF23 PHF3 PHLPP1 PIAS1 PIGA PIGC PIM1 PIP4K2A PKD1 PLD6 PLEKHA5 PLEKHB2 PLEKHF2 PLEKHM1 PLEKHO1 PLIN4 PLK2 PLPP3 PLS1 PLXNA1 PNPLA8 PNRC1 POGZ POLR3D POU2F1 PPARGC1A PPM1A PPP1CB PPP1R10 PPP1R12A PPP1R15A PPP1R3B PPP2R2A PPP2R3A PPP3CC PPP4R2 PPRC1 PRDM2 PREB PRICKLE2 PRKAA1 PRKCE PRMT2 PRMT6 PRPF38B PRR15 PRRC2B PRRC2C PRRG1 PSD3 PSG4 PSMD7 PTBP3 PTGER4 PTP4A1 PTPN2 PTPRK PUS10 PVR PWP2 PYGB QKI RAB11FIP1 RAB14 RAB17 RAB18 RAB20 RAB21 RAB2B RAB30 RAB33B RAB3IP RAB5A RAB8B RABGAP1L RAD21 RAD23B RAP2B RAPGEF5 RASAL2 RASGEF1B RASSF3 RASSF8 RBBP9 RBM14 RBM15 RBM24 RBM27 RBM33 RBM47 RBM48 RCL1 RDX RESF1 RETREG1 RFTN1 RGP1 RHOB RHOBTB2 RHOT1 RHOU RHPN2 RICTOR RIMOC1 RIOK1 RIOK3 RIPK2 RLF RLIM RND1 RND3 RNF11 RNF115 RNF146 RNF149 RNF169 RNF180 RNF19A RNF19B RNF34 RNGTT RORA RPL21 RPL41 RPRD1B RRAD RRAGC RSAD2 RSBN1 RSF1 RSRC2 RTKN RUNDC1 RYBP S100PBP SACK1G SAMD4A SAMTOR SC5D SCAF8 SCAPER SCYL2 SDC4 SDCBP SDE2 SEC24B SEC62 SEMA7A SERPINA5 SERPINE1 SERPINH1 SERTAD2 SESN2 SESTD1 SETD2 SF3B1 SFXN4 SGK1 SGMS1 SGMS2 SGPP1 SH2B1 SH3BP2 SH3BP4 SH3BP5L SH3D19 SH3RF1 SH3RF2 SHF SHOC2 SHROOM3 SIAH1 SIK2 SIK3 SINHCAF SIRT1 SKIDA1 SKIL SLAIN2 SLC15A4 SLC17A3 SLC19A2 SLC19A3 SLC20A1 SLC22A10 SLC25A25 SLC25A30 SLC2A1 SLC39A7 SLC46A1 SLC60A2 SLC6A9 SLC9B2 SMAD2 SMAD5 SMAD7 SMC4 SMG5 SMO SMURF1 SNAI2 SNAPC1 SNIP1 SNRK SNW1 SNX10 SNX17 SNX9 SOCS2 SOCS3 SOCS6 SOD2 SON SOWAHC SOX12 SOX13 SOX4 SOX5 SP1 SP4 SPEN SPIRE1 SPOPL SPSB2 SPTSSA SPTY2D1 SRC SRFBP1 SRGAP1 SRPK2 SRPRA SRRM1 SRSF11 SSU72 STAM STARD13 STARD4 STAT4 STAU2 STK17A STK17B STK3 STK38L STRADB STRN3 STX12 STX3 SUCO SUPV3L1 SUSD1 SUSD6 SWAP70 SYBU SYF2 SYNE3 TAB2 TACC2 TADA1 TAF13 TAF1A TAF1D TAF7 TAF8 TANK TAOK2 TARDBP TBC1D13 TBC1D15 TBC1D22B TBCE TBL2 TBX3 TCF12 TCF7L2 TCIM TDG TEC TENT4B TENT5A TERF2IP TGFA TGFB2 TGFB3 TGIF1 THAP1 THAP9 THBS1 THG1L TIAL1 TIMMDC1 TIMP2 TINF2 TIPARP TJP1 TM4SF1 TM4SF4 TMED4 TMED8 TMEM131L TMEM167B TMEM170A TMEM192 TMEM33 TMEM38B TMEM39A TMEM41A TMEM43 TMEM87A TMEM94 TMOD3 TMTC2 TNFAIP3 TNFAIP8 TNFRSF11B TNIK TNPO2 TNS1 TOMM40L TOPORS TP53BP2 TP53INP1 TP63 TPCN1 TPM4 TPMT TRA2A TRA2B TRAF6 TRAK1 TRIB1 TRIB3 TRIM13 TRIM23 TRIM24 TRIM41 TRMT5 TRMU TRPS1 TSC22D1 TSC22D2 TSLP TSPAN17 TSPYL2 TTI1 TTI2 TUBA1B TUBA4B TUFT1 TUSC2 TUT4 TUT7 TXNIP UBAP1 UBE2D1 UBE2H UBE2W UBL4A UBQLN1 UBXN4 UGCG UGT2B15 USP14 USP19 USP31 USP53 UTP25 UVRAG VAMP3 VARS2 VCPIP1 VPS13A VPS13B VPS13C VPS37A VPS37C WASL WBP11 WDFY1 WDR5 WDR89 WEE1 WTAP XPO1 XRRA1 YARS2 YEATS4 YOD1 YPEL5 YRDC YTHDC1 YTHDF3 ZBED5 ZBTB1 ZBTB10 ZBTB18 ZBTB20 ZBTB21 ZBTB38 ZBTB41 ZBTB43 ZC3H6 ZCCHC8 ZEB1 ZFAND3 ZFAND5 ZFP36 ZFP36L1 ZFTA ZFX ZFY ZHX2 ZMYM5 ZNF100 ZNF143 ZNF165 ZNF217 ZNF266 ZNF267 ZNF281 ZNF292 ZNF3 ZNF354B ZNF367 ZNF407 ZNF507 ZNF586 ZNF624 ZNF627 ZNF629 ZNF644 ZNF654 ZNF678 ZNF680 ZNF700 ZNF791 ZNF800 ZNF805 ZNF844 ZRANB1 ZSCAN31 ZSWIM6 ZW10 ZXDB ZXDC ZYG11B
